Source: Rummagene, which extracts columns of genes from supplementary tables. Genes are given as human symbols even where the study used another organism, and not in the table's order.

Genes (45): BBC3, BCL2L10, BIK, BCL2L15, ERBB4, BAK1, BNIP2, BCL2L11, TGM2, HUWE1, BID, BMF, CHMP5, SPHK2, BCL2L14, ATG12, ITM2B, BCL2L12, BCL2, BLID, RTL10, BNIP1, BECN1, BCL2L1, MOAP1, BAX, BCL2L13, PMAIP1, CLU, BNIP3L, BCL2L2, APOL6, CUL7, APOL1, ERBB2, AVEN, BAD, BOK, BNIP3, MCL1, HRK, BCL2A1, APOL2, PXT1, RAD9A
Column: mmc1.docx-0-Gene

Paper: PMC5056427
